Paper: PMC4441252
Gene lists read by software from the paper's tables and supplementary files (Rummagene). Names were converted to human gene symbols, whatever the organism studied; row order is not kept.

Column: ncomms8126-s4.xlsx-Supplementary_Data_3-Unnamed_4
Caption: Supplementary Data 3Intergenic splicing events identified with high confidence
Genes (63): ADAM17, API5, APOA1, ASB3, ASL, BAZ2A, CALD1, CALR, CC2D1B, CCDC169, CDKN2AIP, CENPL, CIRBP, CNIH1, CNR2, FNDC7, HOOK3, IMPDH2, INTS5, IPO7, JMJD6, KATNA1, KIAA1586, MAP7D2, MATR3, MNAT1, MOSMO, MXRA7, NAA15, NBPF1, NOP2, NPM3, PHLDB2, POLG2, PPP2R2A, PSG5, PSMA4, PSMD8, RACK1, RBM25, RIPK1, RPP14, RPS15A, RRM2, RSBN1L, SGK2, SNX31, SRP9, SRSF6, STX16, TBC1D23, TIMM17B, TIPRL, TMEM230, TMEM9B, TTC33, TUBB4B, UCN2, USP50, ZNF502, ZNF510, ZNF782, ZZEF1

Column: ncomms8126-s4.xlsx-Supplementary_Data_3-Unnamed_6
Caption: Supplementary Data 3Intergenic splicing events identified with high confidence
Genes (64): ABHD10, AGBL3, ANKFY1, ARL6IP1, ATP5F1B, BNIP3L, BPHL, CD59, CHD4, CHRNA5, COL7A1, CRCP, DDX5, EIF1AX, EPHX1, FAM174C, FNTA, GBA1, GMFB, IFT52, ING2, JMJD6, L3MBTL1, LATS1, NCEH1, NELFB, NIT2, NPEPL1, NRIP3, OGA, ORC1, PABPC1, PAIP2, PCNA, PHTF2, PRKAA1, PSEN1, PSG4, PSME4, PXK, QRICH1, RAB33B, RAD23A, RRM2, SFT2D2, SIK3, SLC35A2, SLC38A6, SPART, SPRED3, SRSF10, SRSF2, STXBP3, TBC1D8, TMEM14A, TRIM52, TRPM7, TTC17, VWA3A, YWHAQ, ZNF143, ZNF451, ZNF501, ZNF782
